Paper: PMC7821873
Gene lists read by software from the paper's tables and supplementary files (Rummagene). Names were converted to human gene symbols, whatever the organism studied; row order is not kept.

Column: DAD2-13-e12142-s001.docx-0-Closest_gene
Caption: Supporting Information  Click here for additional data file
Genes (61): PDCD6IP, FERMT2, CD33, ACE, CMIP, CLEC3B, CADM2, CYB561, MAF, NUP160, KCTD2, SPI1, SHARPIN, BIN1, PTK2B, SCIMP, CR1, CLU, SLC24A4, ZNF852, ADAM10, APP, EPHA1, TREML2, RASEF, PLCG2, ADAMTS1, MS4A2, KANSL1, IL34, INPP5D, ABI3, SLC2A12, MCF2L, CD2AP, HS3ST1, COL25A1, FSIP2, SORL1, HLA-DRB1, PICALM, OARD1, ABCA7, CHRNE, CASS4, APH1B, PILRA, ECHDC3, CKAP5, IKZF1, MTSS2, FOXO3, UBE2L3, IQCK, ELL, TREM2, SND1, EPHA5, GPRC5B, TSPAN14, HBEGF
